Source: Rummagene, which extracts columns of genes from supplementary tables. Genes are given as human symbols even where the study used another organism, and not in the table's order.

Genes (370): AAK1, ABCC1, ABCC4, ACACA, ACKR3, ACP3, ACSL3, ACTL10, ADAM2, ADAM9, ADGRG6, ADRB2, AFF1, AHNAK, AIDA, AIMP2, AKAP1, AMACR, AMD1, ANK3, ANKHD1, ANKHD1-EIF4EBP3, AP1B1, APIP, APMAP, APOLD1, APPL2, AR, ARF6, ARFGEF3, ARHGDIA, ARHGEF37, ARID1A, ARID5B, ARMC12, ARRDC3, ARSG, ATF7, ATN1, ATP5F1D, ATP5MC2, ATP8B1, BAHCC1, BARD1, BCHE, BCL2L1, BCL6, BCL9L, BDP1, BMPR1B, BRI3, BRINP3, BROX, BTG1, BZW1, C12orf57, C1orf116, C1orf21, C20orf144, C6orf52, CAB39L, CAPZA1, CARTPT, CASZ1, CBARP, CBX4, CCDC40, CCNG2, CD164, CD9, CDH1, CDK19, CDKN1B, CENPN, CFAP69, CHD2, CHPT1, CHSY1, CILK1, CLDN12, CLSTN1, CLTC, CMC2, CNBD1, CPEB4, CSNK1A1, CSNK1D, CSRP1, CTBP2, CYB5A, CYB5D1, DBT, DCAF6, DDIT4, DEGS1, DHRS13, DIPK2B, DNASE2B, DSC3, DUSP1, ECH1, EDEM3, EEIG1, EFNA5, EHF, ELF2, ELF3, ELK4, ELOVL5, EMG1, ENDOD1, ENO1, ENTPD6, EPB41L4B, ERGIC1, ERP29, ERRFI1, ETV1, EXOSC7, EYA3, FAM162A, FAM174B, FAM47E, FASN, FBXL17, FBXO28, FBXO9, FBXW11, FECH, FKBP5, FLNB, FLOT2, FOXA1, FOXJ3, FOXO3, FYRD1, GADD45G, GANC, GATA2, GDF15, GGCT, GLYATL1, GNG5, GOLPH3, GPR158, GRB10, GRHL2, GSE1, GSR, GTF3C6, GUCY1A1, H2AC13, H2AC14, H2AC7, H2BC13, H2BC14, H3-3B, H3C10, H3C4, H4C4, H4C5, HERC3, HGD, HIPK2, HIVEP1, HMGXB3, HOXB13, HPGDS, HSD11B2, HSPB1, INSL6, IRF2BP2, IRF2BPL, JARID2, KCNN2, KDM4B, KLF3, KLF9, KLK2, KLK3, KLK4, KMT5A, LAMA3, LIMCH1, LIMS1, LONP2, LPP, LRBA, LRIG1, LRTOMT, LSM14A, LUZP2, MAML3, MAOA, MAP7D1, MAPK6, MARK2, MCCC2, MCL1, MESP1, MIA3, MIDN, MIOS, MIX23, MLPH, MME, MMP16, MPC2, MRPS18A, MTARC1, MYC, MYCBP2, MYH9, MYO6, NAA38, NAALADL2, NAIF1, NANS, NCAM2, NCOR1, NDUFB4, NECAB3, NEDD4L, NETO1, NFAT5, NFIA, NFIX, NFKBIA, NHSL3, NIBAN2, NKX3-1, NRIP1, NRP1, NSMAF, NUCKS1, NUMA1, NVL, OTULIN, P4HB, PACSIN2, PAK1IP1, PBOV1, PDE10A, PDHX, PHB2, PHF12, PIGL, PIK3R1, PKP1, PLAGL2, PLCB4, PLPP1, PMS2, POFUT1, PPP1CB, PPP1R15B, PPP1R3B, PPP2R2A, PRAC1, PRAC2, PRKAA1, PRKD1, PRUNE2, PSD3, PTPN6, PTPRF, PTPRJ, PTRH2, R3HDM2, RAB6C, RAI1, RASEF, RASSF3, RBCK1, RBL2, RDH11, RDH12, REEP3, RERE, RHOB, RHOC, RHOF, RLN1, RLN2, SAMD13, SBNO2, SCARB2, SCMH1, SERINC5, SESN1, SETD1B, SETD5, SETDB2, SLAIN2, SLC16A6, SLC19A2, SLC25A25, SLC25A33, SLC30A4, SLC38A9, SLC45A2, SLC45A3, SLC71A1, SLC7A8, SMCO4, SNTB2, SORD, SPDEF, SPECC1L, SPINT2, SPON2, SREBF1, ST3GAL1, ST7L, STEAP1, STEAP2, STK39, SUDS3, TANC1, TAOK3, TBC1D16, TBL1XR1, TBX3, TBXAS1, TC2N, TFPI, TGIF1, THRB, TIGD6, TJP1, TLE3, TLK1, TM2D2, TM9SF3, TMEFF2, TMEM116, TMEM87A, TMEM88, TNFAIP8, TNFRSF1A, TNKS2, TOB1, TP53INP1, TPD52, TPM1, TRAF4, TRIB1, TRIB3, TRIT1, TSC22D1, UAP1, UBE2G1, UNK, UQCC2, USP3, USP54, UTRN, VEGFA, VMP1, WWP1, YY1, ZBTB10, ZBTB16, ZC3H12A, ZC3HAV1, ZDHHC3, ZFHX3, ZMYND8, ZNF217, ZNF507
Column: 41467_2024_50387_MOESM4_ESM.xlsx-LNCaP-gene_names

Genes (123): ACKR3, AMOTL2, ANKRD39, APPBP2, ARFGEF2, ARSG, ATXN7, BCAS1, BCAS3, BCAS4, BCL2L1, BCL3, BCL9L, BRIP1, CACNG4, CALML5, CBX4, CCND1, CDH1, CELSR1, CHD2, CLDN6, CLDN9, CLTC, CTBP2, CUEDC1, CUX1, CXXC5, DEGS2, DPM2, EEIG1, ELF3, ENO1, ESR1, FAM178B, FOXA1, FOXK2, GATA3, GATAD2A, GREB1, GRHL2, H3-3B, HCFC1R1, HEATR6, HES1, HSPB1, IDH2, IER5L, IGF1R, IRF2BPL, KRT15, KRT18, KRT19, KRT7, KRT8, LLGL2, MBTPS1, MDM4, MIDEAS, MLPH, MREG, MYC, N4BP3, NAIF1, NCOA3, NIBAN2, NR2F2, PARD6B, PEDS1, PEDS1-UBE2V1, PFDN4, PLEC, PPM1D, PPP1R15B, PPP1R37, PREX1, PTRH2, RAD51C, RAI1, RHOB, RHOD, RHOF, RMND5B, RPS6KB1, SEMA4C, SETD1B, SIAH2, SLC16A6, SLC1A5, SLC25A25, SLC38A1, SLC38A2, SOX13, SPTSSB, STARD10, STC2, SULF2, TAF1C, TBX2, TEX14, TFAP2C, THOC6, THOC7, TNFRSF12A, TNRC18, TOB1, TRIM33, TRIM37, TRPS1, TUBD1, UNK, USP32, VMP1, XBP1, YWHAZ, YY1, ZC3H4, ZDHHC7, ZFHX3, ZMYND8, ZNF213, ZNF217, ZNRF1
Column: 41467_2024_50387_MOESM4_ESM.xlsx-MCF7-gene_names

Genes (828): AAGAB, AAK1, ABCA1, ABCD3, ABHD2, ABL1, ABTB2, ACBD4, ACTBL2, ACTG1, ACTN1, ACTN4, ACTR1A, ADAM9, ADAMTS12, ADGRF1, ADGRF5, ADM, ADORA2B, ADRB2, AFAP1, AFAP1L1, AFAP1L2, AFDN, AHCY, AHCYL1, AHR, AIG1, ALCAM, ALDH3B1, ALS2CL, AMIGO2, AMN1, AMOTL2, ANAPC13, ANAPC16, ANGPTL2, ANKRD12, ANKRD28, ANKRD33B, ANKS1A, ANO6, ANXA1, ANXA3, AOPEP, AP2S1, AP3M2, APBB2, APIP, APLF, APOL6, APOLD1, ARF4, ARF6, ARFGEF2, ARHGAP18, ARHGAP29, ARHGAP5, ARHGEF12, ARID5B, ARL5B, ARTN, ASAP1, ASAP2, ASB2, ASCC1, ATF3, ATG7, ATP1A1, ATP1B1, ATP2B4, ATP6V0E1, ATP8B1, ATXN1, AXL, B3GALNT2, B3GNT5, BAG3, BAHCC1, BAIAP2, BAK1, BBS10, BCAR3, BCL10, BCL2L1, BCL6, BCL9L, BCOR, BDNF, BHLHE40, BIRC2, BLZF1, BMP4, BOD1, BPHL, BRD2, BRIX1, BTBD19, BTF3, BYSL, BZW1, C11orf68, C11orf71, C1GALT1, C4BPB, C6orf132, C6orf15, C6orf89, C8orf58, CABLES1, CAGE1, CALM2, CAMK2D, CAPN2, CAPZA1, CASQ2, CAST, CAV1, CAV2, CCDC12, CCDC18, CCDC57, CCDC80, CCDC82, CCDC9B, CCN1, CCND1, CCND3, CCRL2, CCT8, CD44, CD59, CD74, CDC42EP2, CDC42EP3, CDCA4, CDCP1, CDK17, CDK6, CDKL3, CDKN1A, CDYL, CEBPB, CEP250, CEP55, CEP63, CFAP97D1, CHD2, CHIC2, CHST11, CILK1, CITED2, CKAP2L, CLIC1, CLIP1, CLIP2, CLIP4, CMIP, CNN3, COL13A1, COL4A1, COL4A2, COL5A1, COL8A1, COPS8, CORO1C, COTL1, CPEB2, CPEB4, CPOX, CPSF3, CREB3L1, CREB3L2, CRIM1, CSF1, CSNK1A1, CSNK1E, CSRNP1, CSRP1, CTTN, CUTA, CXCL2, CXorf38, CYP1B1, CYRIB, DCBLD2, DDA1, DDAH1, DDIT4, DDX3X, DDX54, DDX60L, DENND3, DENND6A, DENR, DKK1, DLG1, DNAAF19, DNAJB6, DNMBP, DNTTIP1, DNTTIP2, DR1, DRAP1, DSP, DUSP1, DUSP10, DUSP3, DUSP4, DUSP5, DUSP6, DUSP7, DYNLRB1, DYNLT4, ECT2, EDEM2, EDIL3, EDN1, EDN2, EEF1A1, EFCAB13, EFHC1, EFNA5, EFNB2, EFTUD2, EGFR, EHBP1L1, EHF, EIF1, EIF6, ELK3, ELL2, ELOVL1, ELOVL5, EMP3, ENC1, EPAS1, ERCC1, ERLIN2, ERRFI1, ETS1, ETS2, ETV1, ETV6, F2RL1, F3, FAF2, FAM131C, FAM43A, FAM89B, FARS2, FBLN2, FBXL5, FBXO32, FBXO48, FBXO9, FGD6, FGGY, FKBP5, FLII, FLNB, FLOT1, FMN1, FMNL1, FMNL2, FOSL1, FOSL2, FOXC2, FOXK1, FOXP4, FOXQ1, FRMD6, FRMD8, FSCN1, FUBP3, FUT8, G3BP1, GADD45A, GADD45B, GALNT5, GATA6, GDF5, GKN1, GLRX, GLRX5, GLS, GNA12, GNAI3, GNAL, GNG5, GNL1, GOLGA4, GOLPH3, GPX3, GRAMD2B, GSG1, GSN, GSTA4, GTPBP2, GULP1, H1-1, H2AC11, H2AC12, H2AC17, H2AC6, H2BC11, H2BC12, H2BC17, H3C1, H3C12, H4C1, H4C8, H4C9, HAPSTR1, HAS2, HBEGF, HDAC7, HEG1, HES1, HEXIM2, HIF1A, HIVEP1, HIVEP2, HK2, HKDC1, HLA-E, HMGA1, HMGA2, HMGN4, HMGXB3, HNRNPF, HNRNPUL1, HPCAL1, HRH1, HS3ST1, HSD17B8, HSF2BP, HSPA8, HYI, IER2, IER3, IER5L, IGFBP1, IL6ST, IMPA2, INSYN2B, IQCH, IRF1, IRF2, IRF2BP2, IRS1, IRS2, ITGA2, ITGB1, ITGB1BP1, ITGB3, ITPRID2, ITPRIP, JADE1, JADE2, JAG1, JARID2, JHY, JPH2, JRKL, JUN, KAZALD1, KCNN4, KCTD20, KIAA1217, KIF18A, KIFC3, KISS1, KLF10, KLF4, KLF6, KLF7, KLF9, KMT2E, KRT34, KRT7, KRTAP2-2, KRTAP2-4, KYAT3, LAMA3, LAMA5, LAMB3, LBR, LEKR1, LEPR, LEPROT, LIF, LIMCH1, LIMD1, LMNA, LOXL2, LPP, LRATD2, LRRFIP1, LSG1, LTBR, LYRM4, LYST, MACC1, MAD2L1BP, MAFK, MAGIX, MALT1, MAMDC2, MAML2, MAP1LC3B2, MAP2K3, MAP3K14, MAP4K3, MAP4K4, MAPKAPK2, MB, MCFD2, MDC1, MDM4, ME3, MEAK7, MED20, MEF2D, MEGF9, MET, METTL15, MICAL2, MIEF2, MKKS, MKLN1, MLPH, MMADHC, MNT, MPRIP, MRPS10, MRPS18B, MSANTD3, MSH5, MTCH1, MTFP1, MTHFD2L, MYC, MYEOV, MYL12A, MYL12B, MYO10, MYOF, NABP1, NACC1, NAIF1, NAMPT, NAV2, NBEAL2, NCOA3, NDST1, NECTIN2, NEDD9, NET1, NEURL1, NFATC2, NFIL3, NFKB2, NFYA, NGF, NHS, NIBAN2, NME7, NNMT, NOTCH1, NPAS2, NPC1, NQO2, NR1D1, NR2F2, NR3C1, NR4A2, NRM, NRP1, NUBP1, NUP153, NWD1, OARD1, ODAD1, ODC1, OGFRL1, OPA3, OSBPL10, OSBPL3, OSER1, OSMR, OTULIN, OXSR1, P3H2, PACSIN2, PARD6B, PATL1, PCBP1, PDE12, PDE4D, PDGFC, PDHX, PDLIM4, PEDS1, PEDS1-UBE2V1, PFDN1, PFDN4, PFKFB2, PFKP, PGRMC2, PHC2, PHLDA1, PHLDA2, PHLDB2, PICALM, PIM1, PLAC8, PLAU, PLCD3, PLD1, PLEKHG2, PLK2, PLXNA1, PMAIP1, PMEPA1, PML, PMP22, POLR1G, PPARG, PPIL1, PPP1CB, PPP1R10, PPP1R13L, PPP1R15A, PPP1R15B, PPP1R18, PPP1R3B, PPP1R9B, PPP4R1, PRAG1, PRDM10, PRKAG2, PRKCA, PRP4K, PRPF38B, PRR3, PRR5L, PRSS23, PSD3, PSG2, PSG5, PSG8, PSG9, PSME3IP1, PSMG4, PSORS1C1, PTGER4, PTPN1, PTPN14, PTPRG, PTPRK, PTRH2, PTTG1IP, PXDC1, PXK, PXT1, RAD1, RAD18, RAI1, RAI14, RALBP1, RAPGEF1, RAPH1, RARA, RBM12B, RBM24, RBM39, RBM7, RBMS1, RBMS3, RBMXL1, RBPJ, RECQL5, REEP3, RFC2, RGL2, RGMB, RGS3, RHEB, RHOC, RHOF, RICTOR, RIN2, RIN3, RING1, RIOK1, RIOK3, RIPK4, RIPOR3, RITA1, RND3, RNF145, ROBO4, ROR1, RP1L1, RPL10A, RPL26L1, RPL27A, RPL7L1, RPP14, RPRD1B, RPS10, RPS10-NUDT3, RPS14, RRBP1, RRM2, RRP1B, RSPRY1, RTN4, RTP3, RUNX1, RUNX2, RXFP3, RXRB, S1PR1, SAMD4A, SAP30BP, SCNN1A, SDC4, SEC14L1, SELPLG, SEMA3C, SEPTIN11, SEPTIN9, SERPINB1, SERTAD2, SERTAD3, SETD1B, SETD5, SFR1, SH3BP4, SH3KBP1, SH3PXD2A, SH3RF2, SH3RF3, SH3TC2, SHB, SHCBP1L, SHOC1, SIK1, SIX4, SLC19A2, SLC22A15, SLC22A4, SLC22A5, SLC25A25, SLC25A37, SLC25A45, SLC26A2, SLC39A10, SLC39A7, SLC67A1, SLC75A1, SLC9A8, SLX4IP, SMAD3, SMC3, SMC5, SMG6, SMG7, SMIM13, SMIM14, SMIM15, SMIM29, SNAI2, SNAPC1, SNRPC, SNRPG, SNX18, SOCS2, SOCS3, SOCS5, SORCS2, SOST, SOX9, SPATA12, SPRED2, SPRY2, SPRY4, SPTBN1, SRBD1, SREBF1, SRF, SRSF3, SSH1, ST6GALNAC4, ST7L, STARD13, STC2, STK10, STK17B, STOML1, STX10, STX16, SUFU, SUPT3H, SVIL, SYNGAP1, SYS1, TACSTD2, TAF11, TAF1B, TAGLN2, TARS1, TAX1BP1, TBC1D2, TBC1D22B, TBC1D23, TBCC, TBL1XR1, TCEANC, TCF7L2, TEAD1, TES, TFAP2A, TGFA, TGFB2, TGIF1, TGM2, THBD, THBS1, THUMPD3, TIGD6, TIPARP, TLCD5, TLE3, TM2D2, TM9SF4, TMED5, TMEM14B, TMEM14C, TMEM158, TMEM167A, TMEM217, TMEM92, TMSB10, TNFRSF10B, TNFRSF10D, TNFRSF21, TNFSF10, TNIP1, TNS3, TOB1, TOX2, TPM1, TPX2, TRAM2, TRDMT1, TRIB1, TRIB2, TRIM25, TRIM27, TRIM55, TRIO, TRMT1, TRPC4AP, TRPV2, TSC22D1, TSPAN5, TTC19, TTC32, TTC7A, TTI1, TUBB, TUFT1, UBASH3B, UBE2B, UBE2V1, UBR2, UPP1, USP3, USP49, USP9X, USPL1, VAC14, VCAN, VCL, VEGFA, VEZT, VGLL4, VIM, VMP1, WDR26, WFDC3, WWC1, XRCC4, YAP1, YOD1, YWHAG, YWHAQ, YWHAZ, ZBED11, ZBED5, ZBTB18, ZC3H12C, ZC3H4, ZEB1, ZFAND3, ZFAND5, ZFP36L1, ZFP36L2, ZMIZ1, ZMYND8, ZNF184, ZNF217, ZNF366, ZNF438, ZNF462, ZNF703, ZNF706, ZNF76, ZNF860, ZNHIT6, ZNRD2, ZP3, ZSCAN16, ZSWIM6, ZSWIM7
Column: 41467_2024_50387_MOESM4_ESM.xlsx-MDAMB231-gene_names

Genes (418): ACAP3, ACTG1, ALG12, AMOTL2, ANAPC2, ANG, ANKRD40, ANP32A, ANXA2R, ARF1, ARF6, ARHGAP5, ARID1A, ARID1B, ARID4B, ARRDC1, ARSG, ATAD3A, ATP5F1D, ATP5PD, ATXN1, AURKAIP1, B3GALNT2, BAHCC1, BCL6, BET1L, BHLHE40, BICRA, BMP4, BOP1, BTBD19, BUB3, C17orf58, C19orf25, C1orf35, C1orf53, CACNG4, CALML5, CAMK2N1, CAP1, CASZ1, CBR4, CBX4, CCDC107, CCDC148, CCDC157, CCDC40, CCDC85C, CCND1, CCNL1, CD9, CDC42BPA, CFAP119, CFAP210, CFAP68, CHD2, CIPC, CLTC, CMBL, CPEB4, CRELD2, CRIP1, CSNK1A1, CSNK1D, CSRNP1, CTDSP1, CTNND1, CYC1, CYSRT1, DAAM1, DAP3, DAZAP1, DDIT4, DNAJC17, DNAJC5B, DUSP1, DUSP10, DYNLRB1, DYNLT4, EFHC1, EGLN3, EHBP1L1, EHF, EHMT1, EIF4A3, ELK4, ELL2, ENTPD6, ERBB2, ERF, ERH, ETNK2, EXOSC4, EZR, FAM174B, FAM174C, FAM89B, FASN, FDXACB1, FDXR, FGFR4, FLOT1, FOSB, FOXA1, FOXP1, FUNDC2, FUT8, GALNT7, GATA3, GCHFR, GFUS, GGA3, GGCT, GGCX, GGPS1, GNB1L, GRB7, GRHL2, GRINA, GRK6, GSE1, GSK3B, GTSE1, H1-1, H1-4, H2AC11, H2AC12, H2AC13, H2AC25, H2AC6, H2AC7, H2BC11, H2BC12, H2BC13, H2BC26, H2BC5, H3-3B, H3C1, H3C10, H3C2, H3C4, H3C8, H4C1, H4C8, HDGF, HES1, HES4, HID1, HILPDA, HK2, HMGB1, HNRNPF, HRAS, HSF1, IDI1, IER2, IER3, IER5, IER5L, IFT80, IGFBP5, IGHMBP2, IKBKB, IL17REL, INHBB, INO80B, INPP5A, IRF2BP2, IRF2BPL, IRX3, IRX5, ISG15, ISG20L2, JARID2, JPT1, JTB, JUN, KAT7, KAZALD1, KCTD2, KDM2A, KIAA1217, KIF23, KLF6, KLF9, LMNA, LRIG1, LRRC26, LRRC45, LRRC56, LSM7, LYPD3, MAF1, MAFB, MAFF, MAFK, MAMDC4, MAP3K6, MARCHF6, MAT2A, MAX, MDH2, MDM4, MED29, MEF2D, METTL25B, MIDEAS, MIDN, MIEN1, MIF4GD, MKNK2, MLLT1, MORN1, MRPL21, MRPL41, MRPL58, MRPS7, MRTFA, MYC, MYH9, MYL11, MZF1, NDOR1, NEBL, NFIA, NFIB, NFX1, NOTCH1, NR2F1, NR2F2, NR4A1, NRARP, NTHL1, NUDT16L1, NUP85, PAF1, PARP10, PBX1, PCSK4, PET100, PEX10, PFKFB2, PFN3, PGAP3, PHKG2, PHOSPHO2, PHOSPHO2-KLHL23, PHPT1, PIGP, PIM3, PKP4, PLEKHF2, PLK2, PLXNB2, PMEPA1, PNPLA7, POLR1G, PPCS, PPP1R13L, PPP1R15B, PPP1R9B, PPP4R3A, PRKAR1A, PRODH, PRR14, PRR7, PSMG3, PTDSS2, PTMA, PTPN14, PTPRK, PTRH2, PUF60, PUSL1, PWWP2B, QPCTL, RABGEF1, RABL6, RAD51, RAI1, RBM39, REEP6, RER1, RHBDD1, RHOB, RIBC2, RIC8A, RMDN3, RNASE4, RNF139, RNF19A, RNF208, RNF40, RPL10A, RPLP0, RPLP1, RPS15, RPS5, RPS6KB2, RSRP1, RTL10, RXRA, RYBP, SACK1H, SAMD11, SAPCD2, SBNO2, SECTM1, SETD1B, SF3A1, SGSM3, SH3BP4, SH3BP5L, SHARPIN, SHB, SIK1, SIVA1, SIX1, SIX2, SIX4, SLC16A6, SLC39A9, SMARCD2, SMC1B, SMC4, SMU1, SNRPD2, SNU13, SOX13, SPEN, SPINT1, SPPL2B, SPRED1, SPRY1, SPTBN1, SREBF1, SRSF5, SSNA1, STARD3, STRADA, STX10, STYXL1, TARBP1, TBC1D16, TBC1D22A, TBL1XR1, TFAP2A, TFAP2B, THBD, TIMM44, TLE3, TMEM141, TMEM184A, TMEM203, TMEM63C, TMEM9, TNKS2, TNRC18, TOB1, TOB2, TONSL, TP53INP2, TPCN2, TRAF7, TRAPPC9, TRIB1, TRIM27, TRPS1, TSC2, TSC22D1, TSC22D3, TSKU, TTC3, TTC9, TUSC1, TXN2, USP3, USPL1, VASP, VMP1, WBP1, WDR97, XAB2, XBP1, YOD1, YWHAG, YWHAZ, YY1AP1, ZBTB42, ZBTB7C, ZC3H3, ZC3H7A, ZFHX3, ZFP36L1, ZFP36L2, ZFYVE19, ZHX2, ZMYND12, ZNF165, ZNF184, ZNF205, ZNF213, ZNF497, ZNF580, ZNF581, ZNF584, ZNF629, ZNF672, ZNF688, ZNF689, ZNF692, ZNF736, ZNF764, ZNF77, ZNF785, ZNRD2, ZNRF2, ZSCAN22
Column: 41467_2024_50387_MOESM4_ESM.xlsx-MDAMB453-gene_names

Genes (475): AAK1, ACTG1, ADRB2, AKAP1, AMACR, AMD1, ANAPC16, ANK3, ANKH, ANKRA2, AP4S1, APOLD1, ARF6, ARFGEF3, ARFIP1, ARHGAP29, ARHGAP6, ARHGEF12, ARHGEF38, ARID1A, ARID1B, ARID2, ARID5B, ARRDC3, ARSG, ASCC1, ASRGL1, ATP1A1, ATP1B1, ATP2C2, BAHCC1, BBIP1, BCL10, BCL6, BCOR, BHLHA15, BHLHE40, BHLHE41, BMPR1B, BRD2, BRI3, BZW1, C11orf71, C1orf116, C1orf21, C1orf53, CALML5, CAMK2D, CAP1, CAPZA1, CAPZB, CARTPT, CAST, CASZ1, CBX4, CCDC40, CCNL1, CCP110, CD164, CD2AP, CD9, CDK19, CDKN1B, CEBPD, CENPN, CEP57L1, CFAP69, CHD2, CHD9, CHMP4C, CILK1, CIPC, CITED2, CLDN3, CLDN4, CLIP1, CLTC, CMC2, CNOT12, CNST, COX7A2L, CPEB4, CRADD, CREB3L1, CSNK1A1, CTBP2, CTNND1, CYB5A, DARS1, DCLRE1A, DDIT4, DHCR24, DHRS3, DLX1, DNAAF2, DNAH5, DNAJC5B, DOCK4, DR1, DUSP1, DUSP16, DUSP4, DUSP5, EDRF1, EEIG1, EFHC1, EFNA5, EGFR, EGLN3, EHF, EIF1, EIF2A, ELF2, ELK4, ELL2, ELOVL5, ENAH, ENC1, ENOPH1, ENOX1, EPB41L4B, ERCC6L2, ERGIC1, ERRFI1, ESRP1, ETV1, ETV6, EZR, F3, FAM110C, FAM120A, FAM120AOS, FAM13A, FAM174B, FAM47E, FAT1, FBXO25, FBXO32, FBXO42, FBXO9, FKBP5, FLNB, FMN1, FN1, FNBP1L, FNIP2, FOS, FOXA1, FOXO3, FOXP1, FOXP4, FRY, FTO, FURIN, GADD45B, GADD45G, GALNT18, GALNT7, GANC, GASK1B, GATA2, GDE1, GDF9, GFM1, GLUD1, GLYATL1, GOLPH3, GORASP2, GPCPD1, GPRC5A, GREB1, GRHL2, GSE1, GSG1, GUCY1A1, GULP1, H2AC11, H2AC12, H2AJ, H2BC11, H2BC12, H4C16, H4C9, HES1, HIF1A, HIGD1A, HIVEP1, HIVEP2, HMGCS2, HNRNPA0, HNRNPDL, HNRNPF, HNRNPK, HNRNPL, HOXB13, HPGD, HSD11B2, HSPA4, ID1, ID2, IER2, IFRD1, IL38, INSIG2, INTS8, IP6K3, IRF2BP2, IRF2BPL, IRS1, IRS2, IRX3, IRX5, ITPR3, ITPRID2, JAG1, JMJD1C, JUN, KIF5B, KLF13, KLF3, KLF5, KLF6, KLF9, KLK3, KLLN, KMT2E, KRT8, LAMA3, LAMC1, LIMCH1, LNX1, LPP, LRATD2, LRIG1, LRRC24, LRRC36, LTBR, LUZP2, LXN, MAML3, MAP3K5, MAPK6, MAT2A, MB, MBP, MCCC2, MFHAS1, MGST2, MIA3, MIDN, MKLN1, MLLT3, MLPH, MMP7, MNT, MRPS35, MYC, MYH9, NAA60, NAIF1, NCOR2, NDRG1, NEDD4L, NEDD9, NEK9, NET1, NFIA, NFIB, NFIX, NFKBIA, NHSL3, NIBAN2, NIPAL2, NKX3-1, NR4A1, NRP1, NSMAF, NTPCR, NUCKS1, ODC1, PACSIN2, PALMD, PARVA, PAWR, PCBP1, PCMTD1, PDCD4, PDE9A, PDLIM5, PER2, PGC, PHF12, PIM3, PLAGL2, PLCB4, PLEKHF2, PLPP3, PLXDC2, PMEPA1, POFUT1, POLDIP3, PPP1CB, PPP1R12A, PPP3CA, PPP4R3A, PRAC1, PRAC2, PRKAA1, PRMT2IP, PRUNE2, PSMD5, PSME4, PTEN, PTGER4, PTMA, PTPN1, RAB6C, RAI1, RALGAPA2, RAMP1, RASD1, RASEF, RASSF3, RB1CC1, RBM7, RBPJ, REEP3, RERE, RFESD, RFX3, RHOB, RHOU, RMI1, RNF103, RNF139, RNF19A, RPF2, RPGRIP1L, RPL30, RPLP1, RPS6KA1, RSPH1, RUNX1, SC5D, SCAND3, SCARB2, SCNN1A, SECISBP2, SEPTIN9, SERINC5, SERP1, SESN1, SETD5, SETD7, SGK3, SHLD2, SHOC2, SHROOM1, SIK2, SIRAL2, SLC10A7, SLC12A2, SLC16A3, SLC16A6, SLC19A2, SLC1A4, SLC1A5, SLC22A23, SLC22A4, SLC25A13, SLC25A25, SLC25A45, SLC35F5, SLC36A1, SLC37A1, SLC38A1, SLC39A10, SLC4A4, SLC71A1, SLC7A11, SMIM15, SMYD3, SPDEF, SPON2, SPRED2, SPRY1, SPRY4, SREBF1, SRF, SRP14, SRP9, SRSF5, SRSF8, SSBP3, ST3GAL1, ST7L, STEAP1, STEAP2, STK39, STK40, STRN3, STX10, STX3, TANC1, TARP, TBC1D16, TBC1D8, TBX3, TCF12, TFAP2A, TFB2M, TFEB, TGIF1, THRAP3, TIGD4, TLE1, TLE3, TMC5, TMEM123, TMEM45B, TMEM87A, TMPRSS2, TMTC2, TNFAIP8, TNKS2, TOB1, TOR1AIP1, TOR1AIP2, TOX3, TP53INP1, TPD52, TPM1, TPPP3, TRAPPC9, TRIB1, TRIT1, TSC22D1, TSKU, TWF2, UAP1, UNC13B, UQCC2, UQCRQ, USP3, UTP15, VDAC2, VEGFA, VIPR1, VPS37C, WEE1, WNT7B, WWP1, XBP1, YAP1, YWHAZ, ZBTB10, ZBTB16, ZC3H12C, ZC3H4, ZFAND5, ZFAT, ZFHX3, ZFP36L1, ZFP36L2, ZMYND8, ZNF184, ZNF217, ZNF277, ZNF350, ZNF613, ZNF649, ZNF703, ZNRF2, ZSCAN31, ZYX
Column: 41467_2024_50387_MOESM4_ESM.xlsx-MDAPCA2B-gene_names

Genes (1091): AAGAB, ABCA1, ABCA12, ABHD17C, ABI1, ABLIM1, ABLIM3, ABTB3, ACAA2, ACSF2, ACSL3, ACTBL2, ACTR3, ACVR1, ADAM17, ADAM9, ADAMTS6, ADGRF1, ADGRF3, ADGRF4, ADGRG6, ADGRL2, ADIRF, ADK, ADNP, ADRB2, AFAP1L1, AFAP1L2, AFF1, AGR2, AHCY, AHR, AIG1, AIMP1, AKAP6, AKIP1, AKIRIN2, AKR1B15, AKR1C2, ALCAM, ALDH1A3, ALDH7A1, AMIGO2, AMN1, AMOTL1, AMOTL2, AMPD3, AMTN, ANAPC13, ANAPC15, ANK3, ANKHD1, ANKHD1-EIF4EBP3, ANKRD10, ANKRD17, ANKRD28, ANTXR1, ANXA2, AOPEP, AP1S3, AP3M2, AP4S1, APBB2, APOLD1, ARF6, ARHGAP18, ARHGAP21, ARHGAP29, ARHGAP32, ARHGAP42, ARHGAP5, ARHGEF28, ARHGEF3, ARID1A, ARID1B, ARID5B, ARL14, ARL4A, ARL4C, ARL8B, ARRDC3, ARRDC4, ARSJ, ASAP1, ASAP2, ASB1, ASPH, ATF3, ATF7IP, ATG5, ATL1, ATL2, ATP10D, ATP1A1, ATP2B4, ATP2C1, ATXN1, AVPI1, B3GNT5, B4GALNT3, B4GALT1, BABAM2, BACE2, BACH1, BAG3, BAIAP2, BARX2, BBOX1, BCAR1, BCAR3, BCAS1, BCL10, BCL2L1, BCL6, BCL9L, BHLHE40, BHLHE41, BIRC3, BLCAP, BLZF1, BMAL2, BMP1, BNC1, BPGM, BTBD7, BTG1, BTG2, BTG4, BZW1, C11orf71, C11orf91, C12orf42, C12orf71, C18orf21, C1GALT1, C1orf105, C1orf116, C4orf36, C9, CA12, CALD1, CALM2, CALML3, CAP1, CAPN14, CAPNS2, CAPZA1, CASQ2, CAST, CAV1, CAV2, CBR4, CCDC6, CCDC80, CCDC82, CCDC88C, CCN1, CCND1, CCND2, CCNL1, CCNY, CD164, CD274, CD44, CD47, CD55, CD59, CD9, CDC42EP3, CDC50B, CDCP1, CDH13, CDH26, CDK1, CDK17, CDK6, CDKL3, CDKN1A, CDKN1B, CDKN2AIP, CDKN2B, CDS1, CDYL, CEBPB, CEP290, CEP44, CEP63, CFAP20DC, CHD1, CHD9, CHIC2, CITED2, CKAP2, CKAP2L, CLASP1, CLASP2, CLDN1, CLDN16, CLDN17, CLIP4, CLOCK, CLTB, CLTCL1, CMIP, CNOT2, CNTN1, COBLL1, COG5, COL17A1, COL4A1, COL4A2, CORO1C, CPA4, CPA6, CPEB2, CRADD, CREB1, CREB5, CREBL2, CRIM1, CSNK1A1, CSNK1E, CTBP2, CTSC, CTTNBP2NL, CWC27, CXCL1, CXCL2, CXCL6, CXCL8, CYP24A1, DAAM1, DAOA, DAPP1, DARS1, DCBLD1, DCBLD2, DCUN1D3, DDAH1, DDIAS, DDIT4, DDR1, DDX60L, DECR1, DEF6, DENND2B, DENND2C, DENND3, DEPDC1B, DEPDC7, DGKA, DGUOK, DHCR24, DHRS3, DIP2B, DKK1, DLG1, DLG5, DLX2, DNAJB4, DNAJB6, DNMBP, DOCK5, DOCK9, DSC1, DSC2, DSC3, DSE, DSG2, DSG3, DSP, DST, DTHD1, DUS4L, DUSP1, DUSP10, DUSP16, DUSP4, DUSP5, DUSP6, DUSP7, DYNLT1, DYRK1A, DYRK2, E2F2, ECT2, EDN1, EEA1, EFEMP1, EFNA5, EGFR, EHBP1, EHF, EIF1, EIF2A, EIF4E, EIF4EBP1, ELK3, ELK4, ELL2, EMP1, ENAH, ENC1, ENKUR, ENSA, ENTPD7, EPAS1, EPB41L4B, ERAP2, ERC1, EREG, ERGIC1, ERP44, ETAA1, ETS1, ETS2, ETV6, EXPH5, EXT1, EXTL3, EYA2, EZR, F2RL1, F3, FAABTP, FAM13A, FAM180A, FAM193B, FAM47E, FAM53B, FAP, FAT1, FAT2, FBLN1, FBN1, FBXO32, FBXO8, FBXW7, FEM1B, FEM1C, FGD6, FGF5, FGFBP1, FGFR2, FGGY, FGL1, FHIP1A, FHL2, FILIP1L, FJX1, FKBP1A, FKBP5, FLNB, FLRT2, FLRT3, FMNL2, FN1, FOS, FOSL2, FOXN2, FOXO3, FOXP1, FOXQ1, FRMD6, FRMD8, FST, FUT8, FYB1, GADD45A, GALNT3, GALNT4, GALNT5, GALNT7, GATA3, GATB, GBP6, GCOM1, GCSAM, GFOD1, GGCT, GJA1, GLI3, GLIPR1, GLS, GNAL, GNG12, GOLGA4, GPCPD1, GPR157, GRAMD2B, GRHL2, GRHL3, GSDMC, GSDME, GSG1, GSK3B, GSN, GTF2F2, HACD2, HAO2, HAS2, HBEGF, HCAR2, HDAC9, HDLBP, HELZ, HEPHL1, HERC3, HES1, HEY1, HIVEP1, HIVEP2, HMGA2, HMGXB3, HNMT, HNRNPA0, HOATZ, HOXA1, HOXA2, HOXA3, HOXA4, HOXA5, HOXA9, HRH1, HRNR, HS3ST1, HSD17B2, HSPA2, HTR7, ID3, IER2, IER5, IFFO2, IFNK, IFRD1, IGF1R, IGF2R, IGFBP3, IKZF2, IL18, IL1A, IL1B, IL1R1, IL1R2, IL1RAP, IL1RN, IL20RB, IL33, IL33R, IL38, IL4R, IL6, IL6ST, INAVA, INHBA, INO80C, INVS, IQCH, IRF2, IRF2BP2, IRF2BPL, IRF6, IRX5, ITGA1, ITGA2, ITGA6, ITGB1, ITGB6, ITGB8, ITGBL1, ITM2B, ITPRID2, IVL, IVNS1ABP, IWS1, JAG1, JARID2, JMJD1C, JRKL, JUN, KANK1, KANSL1, KBTBD6, KCMF1, KCNJ15, KCTD12, KCTD4, KDM1B, KIF13A, KIF14, KLF10, KLF3, KLF4, KLF5, KLF6, KLF7, KLHL2, KLLN, KMO, KMT2E, KPNA7, KRT10, KRT13, KRT14, KRT15, KRT17, KRT19, KRT31, KRT33A, KRT34, KRT5, KRT6A, KRT6B, KRT7, KRT75, KRT84, KRTAP2-2, KRTAP2-4, KTN1, KYAT3, KYNU, LAMA3, LAMB3, LAMC1, LAMC2, LAPTM4A, LBH, LEKR1, LETM2, LGALS3, LGALSL, LGR4, LIMA1, LIMS1, LIPG, LIPJ, LMCD1, LNX2, LPAR3, LPXN, LRAT, LRATD1, LRATD2, LRIG3, LRRC1, LRRC49, LRRC8C, LRRFIP1, LRRFIP2, LTBP1, LURAP1L, LYRM1, LYST, MACC1, MAF, MAFF, MAGEF1, MAGI2, MAL2, MALT1, MAML2, MANBAL, MAP2, MAP3K20, MAP3K9, MAP4K3, MAP4K5, MAP7, MAP7D1, MAPK6, MARCHF10, MARCKS, MAST4, MBNL1, MBP, MCFD2, ME3, MECOM, MEIS1, MEIS2, MEST, MET, MGLL, MICAL2, MIDEAS, MLLT3, MMAA, MMADHC, MMP10, MOB3B, MPRIP, MR1, MSMO1, MTAP, MTFP1, MTHFD2L, MTUS1, MXD1, MYC, MYEOV, MYH16, MYL12B, MYO10, MYO1B, MYO5B, MYOF, MYSM1, MYZAP, N4BP1, NAB1, NABP1, NAV2, NCK2, NDRG1, NEDD4L, NEDD9, NEK7, NEMP2, NET1, NFE2L2, NFIA, NFIB, NFIL3, NFKB1, NFKBIZ, NFX1, NFYA, NGF, NHLRC1, NHSL3, NIBAN1, NIPAL3, NIPBL, NIT1, NLRP1, NLRP10, NME7, NME9, NNMT, NPAS2, NPC1, NPTN, NR2F2, NR3C1, NRG1, NRIP1, NRP1, NRP2, NSD3, NSFL1C, NT5E, NTN4, NUAK1, NUAK2, NUP50, OAF, OARD1, ODC1, OPN5, OR9A4, OSBPL10, OSBPL3, OSBPL9, OSER1, OSMR, OXSR1, P2RY2, P3H2, PALLD, PALMD, PALS1, PANX1, PARD6B, PARP8, PAWR, PBX1, PC, PCBP1, PDCD1LG2, PDCD4, PDE4B, PDE4D, PDGFC, PDLIM1, PDLIM4, PDPN, PELI1, PELO, PER2, PERP, PFDN1, PFDN2, PFKFB2, PFN2, PGAP1, PGRMC2, PHACTR2, PHAX, PHC2, PHLDA1, PHLDB2, PICALM, PIGC, PIK3CA, PIK3IP1, PIM1, PITPNM3, PKP1, PKP2, PLA2G6, PLAU, PLD1, PLEK2, PLEKHF2, PLEKHG3, PLK2, PLXNB1, PMEPA1, POC1B, POC1B-GALNT4, POLR1D, POPDC3, PPFIBP1, PPID, PPP1CB, PPP1R14C, PPP2R2A, PPP3CA, PPP3R1, PPP4R1, PRCP, PRDM1, PRKCH, PRMT8, PRR11, PRR5L, PRSS23, PSD3, PSG1, PSG11, PSG2, PSG4, PSG5, PSG6, PSG7, PSG9, PSME3IP1, PSME4, PTBP3, PTEN, PTGFRN, PTGS2, PTHLH, PTK2, PTP4A1, PTPN1, PTPN13, PTPN14, PTPRF, PTPRK, PTRH2, PYGL, RAB27B, RAB38, RABGAP1L, RAET1E, RALA, RALBP1, RANGAP1, RAP2B, RAPGEF1, RARB, RASAL2, RASEF, RASSF6, RASSF9, RBKS, RBM26, RBM47, RBM7, RBMS3, RBMXL1, RBPJ, RCBTB2, REEP3, REPS1, RERE, REV3L, RFFL, RGS20, RGS4, RHBDD1, RHCG, RHOB, RHOBTB2, RHOBTB3, RHOD, RICTOR, RIN2, RIPK2, RIPK4, RND3, RNF141, RNF144B, RNF145, RNLS, RO60, RP1L1, RPL26L1, RPRD1B, RSBN1L, RSPRY1, RTL9, RTN4, RTP4, RUNX2, S100A10, S100A11, SACK1B, SAMD4A, SCARB2, SCD5, SCEL, SCNN1A, SDC1, SDCBP2, SEC14L1, SELENOI, SELENOT, SEMA3A, SEMA3C, SEMA7A, SEPTIN10, SEPTIN9, SERINC3, SERP1, SERPINB13, SERPINB2, SERPINB5, SERPINB7, SESN1, SETBP1, SETD5, SFN, SFR1, SFTPC, SGK1, SGMS1, SGMS2, SH3BP4, SH3PXD2A, SH3RF1, SH3RF2, SH3TC2, SHB, SHOC1, SIAH2, SIK1, SIK2, SIRPA, SKA2, SKAP2, SLAIN2, SLC12A2, SLC20A1, SLC22A2, SLC22A5, SLC25A28, SLC25A45, SLC2A1, SLC2A9, SLC30A1, SLC35A3, SLC38A1, SLC38A2, SLC38A6, SLC39A10, SLC45A4, SLC6A2, SLC7A1, SLC7A11, SLCO3A1, SLFN5, SLK, SLMAP, SMAD3, SMAD7, SMCP, SMG6, SMIM14, SMIM15, SMURF1, SMURF2, SNAI2, SNRK, SOCS2, SOCS3, SORL1, SOWAHC, SOX9, SP8, SPATS2, SPATS2L, SPINK4, SPINK7, SPRED2, SPRY2, SPTBN1, SPTLC3, SQOR, SRC, SREBF1, SREK1IP1, SRGAP1, SRGAP3, SSR3, ST3GAL4, ST6GALNAC2, ST7L, STAM, STARD13, STARD4, STK17A, STK17B, STK24, STK3, STK38L, STN1, STOM, STOML1, STPG1, STRN3, STX10, SUCO, SULF2, SVIL, SYTL3, TAB2, TACSTD2, TAF1B, TAGAP, TAGLN3, TAX1BP1, TBC1D1, TBC1D23, TBC1D8, TBCK, TBL1XR1, TBX3, TCF4, TEAD1, TES, TEX12, TFAP2A, TGFA, TGFB2, TGFBR1, TGFBR2, TGIF1, THAP10, THAP2, THBD, THBS1, THEMIS2, THRB, TIGD6, TIMCC, TIPARP, TJP1, TJP2, TM2D2, TM2D3, TM4SF1, TM7SF3, TMC1, TMCC1, TMED10, TMEM106B, TMEM123, TMEM154, TMEM165, TMEM207, TMOD3, TMPRSS11D, TMTC3, TNC, TNFAIP3, TNFRSF19, TNFRSF21, TNFSF10, TNFSF15, TNFSF18, TNFSF4, TNIP1, TNKS2, TNPO1, TOB1, TOP1, TP63, TPD52, TPM1, TPMT, TRAM1, TRAPPC3, TRIB1, TRIB2, TRIM55, TRIO, TRIOBP, TRMT5, TRNP1, TRPS1, TSC22D1, TSC22D2, TSHZ2, TSPAN5, TTC39C, TTI1, TUBB6, TWF1, UBAP1, UBE2B, UBE2D3, UBE2E3, UBE2H, UBE2V1, UBLCP1, UCHL5, UFM1, UGCG, UGT2B7, UNC79, UPP1, URB1, USP3, USP31, USP53, UTP25, VAMP4, VEGFA, VEGFC, VEZT, VGLL3, VGLL4, VMP1, VPS36, VPS37B, VPS4B, VSNL1, VWA8, WDFY3, WEE1, WLS, WNK1, WWP1, XAF1, XDH, YAP1, YBX3, YOD1, YTHDC1, YTHDC2, YWHAQ, YWHAZ, ZBED11, ZBED5, ZC3H12C, ZC3H15, ZFAND5, ZFC3H1, ZFHX3, ZFP36L1, ZFP36L2, ZFP91, ZFYVE9, ZMYND8, ZNF217, ZNF365, ZNF395, ZNF460, ZNF462, ZNF532, ZNF608, ZNF703, ZNF706, ZNF710, ZNF750, ZNF782, ZNF860, ZNRF2, ZSWIM6
Column: 41467_2024_50387_MOESM4_ESM.xlsx-PrEC-gene_names

Genes (513): AAAS, ABCA7, ABCD2, ACTG1, ACYP2, ADAMDEC1, ADAMTS6, ADAT3, ADO, ADORA3, AFTPH, AGRP, AIM2, AKAP8, ALCAM, ALG2, AMN1, ANAPC16, ANGPTL6, ANKRD12, ANKRD13A, ANKRD44, ANXA6, AP3D1, ARF6, ARHGAP17, ARHGAP25, ARHGAP31, ARHGDIB, ARHGEF1, ARID1B, ARID2, ARID5B, ARL6IP5, ARSG, ASCC1, ASCL1, ATF7IP, ATG101, ATG16L2, ATG4C, ATM, ATOSA, ATP2A3, ATP5F1B, ATP5F1D, ATP5ME, ATP6V0D1, ATP6V1G3, ATP8A1, ATP8B3, ATXN1, AUTS2, AZIN1, BANK1, BCAT1, BCL11A, BCL6, BCOR, BET1L, BHLHE41, BID, BLNK, BMF, BMP2K, BTG1, BTG2, C12orf42, C1GALT1, C9orf43, CACYBP, CAMK1D, CAMK2D, CAP1, CBLB, CCDC50, CCDC69, CCDC71L, CCDC88B, CCND1, CCR7, CD180, CD1C, CD1D, CD200R1L, CD22, CD44, CD47, CD48, CD52, CD53, CD70, CD74, CD79A, CD79B, CDK14, CDK17, CDK2AP2, CDK5R1, CELF2, CENPO, CEP97, CEPT1, CFAP69, CHD1, CHERP, CHI3L2, CHST11, CHST2, CIRBP, CLCN6, CLTC, CNOT2, CNR1, COQ2, CPEB2, CPEB4, CR1, CRYAA, CSK, CSNK1G2, CTBP1, CTCF, CTSC, CTTNBP2, CXCR4, CXXC5, CYBB, CYBC1, CYRIA, DDIAS, DDX54, DEDD2, DENND2D, DENND5B, DGKA, DNAJB9, DPH5, DRAM2, DRC8, DTX4, DUSP2, DUSP5, EBF1, ECE1, EED, EEF1A1, EEIG2, EGR2, EHD1, EIF3K, EML4, EML6, EMP3, ENTPD1, EPHB6, ERF, ETFBKMT, ETS1, ETV1, EVL, FAABTP, FAM120A, FAM120AOS, FAM78A, FBXO11, FCHO1, FCHSD2, FCMR, FCRL1, FCRL2, FCRL3, FCRL4, FCRL5, FGD2, FGFR1OP2, FLI1, FMNL1, FOXP1, FUT8, FYN, GADD45B, GEN1, GIT2, GLCCI1, GLIPR1, GM2A, GNGT2, GPR108, GPR18, GRHPR, GSK3A, HAUS8, HDAC3, HDAC7, HDAC9, HES1, HIF1A, HINT1, HIVEP1, HIVEP2, HLX, HNRNPF, HNRNPL, ICOSLG, ID2, IDI1, IER2, IFI16, IFNAR2, IFNGR1, IFNGR2, IFT57, IFT80, IGF2BP3, IGLL5, IKZF1, IKZF2, IL10RA, IL16, INPP5D, INPPL1, INTS13, IRAG2, IRF1, IRF2, IRF2BP2, IRF2BPL, ITGA4, ITGB1, ITPR2, IVNS1ABP, IZUMO4, JADE2, KBTBD8, KCNMB4, KIAA0040, KLF13, KLF16, KLF6, KLHL14, KLLN, KMT2E, LASP1, LAX1, LBH, LMNB1, LMNB2, LNPEP, LPXN, LRP8, LRRC32, LRRK2, LSM7, LY86, LYL1, LYN, LYST, MACC1, MAFA, MAML2, MAP1LC3B2, MAP2K3, MAP3K1, MAP3K11, MAP3K12, MAP4K1, MAP4K4, MARCKS, MCTP1, MDM4, MED13L, MED22, MEF2D, MEGF8, MEPCE, MIDN, MIOS, MOB1A, MOB3A, MPEG1, MRPL52, MRPS6, MS4A1, MSGN1, MTHFR, MYC, MYCBP2, MYEOV, MYG1, MYL12A, MYL12B, MYL5, MYO9B, NABP1, NACC1, NADK, NDUFA11, NEDD4L, NEDD9, NEK7, NEMP1, NFATC1, NFATC3, NFKBIZ, NOTCH1, NPAT, NR4A3, NSMAF, NTNG1, NUP160, OAZ1, ODC1, OPRL1, ORAI1, P2RX1, P2RY10, P2RY2, PALM2AKAP2, PARP8, PAX5, PCBP1, PCED1B, PCMTD1, PCNX3, PDCD4, PDE4B, PDE7A, PDLIM1, PELI1, PFKFB2, PGLS, PHLDA1, PICALM, PIK3AP1, PIP5K1B, PITPNM1, PLAC8, PLEK, PLEKHF2, PLEKHG2, PLPP3, POLE3, POU2AF1, POU2F2, POU5F1B, PPM1L, PRCP, PRDM10, PREX1, PRKAR1A, PRMT6, PRPF38B, PSMB10, PTEN, PTGER4, PTPN1, PTPRC, PTPRG, PTRHD1, PYM1, QRSL1, RAB30, RAC2, RAI1, RAP1A, RAPGEF1, RASGRP2, RASSF2, RASSF5, RCSD1, REL, RELL2, RESF1, RGS19, RHEX, RHOF, RHOH, RIC8A, RITA1, RNASEH2B, RNF145, RNF19A, RNF4, RO60, ROR1, RPAP3, RPL7A, RPS6KA1, RRM2, RTN4IP1, S1PR1, SASH3, SAT1, SCAF11, SCAMP4, SEC61B, SEPTIN9, SERTAD2, SESN3, SETBP1, SETD1B, SFMBT2, SH3TC1, SIK1, SINHCAF, SIPA1, SIRPA, SLA, SLC16A6, SLC19A1, SLC1A4, SLC38A1, SLC38A2, SLC39A10, SLC44A2, SLC5A3, SLC7A6, SMC4, SMC6, SOWAHD, SP100, SP110, SP140, SPEN, SPPL2B, SPTBN1, SREBF1, SRSF8, ST6GAL1, ST8SIA4, STAT6, STK17B, STX10, SUSD3, SUSD6, SYK, SYPL1, TARBP2, TBC1D9, TBL1XR1, TCF3, TCF4, TCTN3, TENT5C, TGIF1, THAP11, THAP2, THAP5, TLE1, TLE3, TLR10, TM9SF2, TMC6, TMC8, TMEM131, TMEM64, TMPRSS13, TMSB4X, TNFAIP3, TNFAIP8, TNFSF9, TNIP1, TNS3, TOP1, TOP3B, TPD52, TRAF1, TRIB1, TRIB2, TRIM8, TRIP10, TRMT1, TRPS1, UBA3, UBALD2, UBXN11, UCHL5, USP6NL, UST, UTS2B, UVRAG, VAV2, VAV3, VEGFA, VMAC, VPREB3, WEE1, WSB1, YOD1, YWHAZ, ZBTB17, ZBTB44, ZBTB5, ZBTB7A, ZC3H12D, ZCCHC7, ZCWPW1, ZEB2, ZFC3H1, ZFP36L1, ZFP36L2, ZFP91, ZHX2, ZMYND8, ZNF217, ZNF518A, ZNF526, ZNF608, ZNF70, ZNF706, ZNF77, ZNRF2
Column: 41467_2024_50387_MOESM4_ESM.xlsx-REC1-gene_names

Paper: PMC11271278 (part 4 of 5)
